Paper: PMC10351667 (part 1 of 2)
Source: Rummagene, which extracts columns of genes from supplementary tables. Genes are given as human symbols even where the study used another organism, and not in the table's order.

Column: ACN3-10-1239-s010.xlsx-Proteomics_Comparison-Comparison_to_published_in_vivo_and_organoid_CSF_datasets
Caption: Alzheimer's (APP, MAPK3, and ADAM9), Parkinson's (YWHAE and SNCG), and Huntington's (CRYZ) diseases (Table **S10**)  Supplementary Table S10  Click here for additional data file
Genes (163): A1BG A2M ACTA2 AFP AGRN AGT AHSG AMBP APLP1 APOA1 APOA4 APOE APP ARF1 ATRN C1S C2 C3 C4A C5 C6 CAND1 CDH11 CDH2 CDH5 CDH6 CELSR2 CFB CFH CFL1 CHL1 CKAP5 CKB CLTCL1 CLU CNTN1 CNTN2 COL1A1 COL1A2 COL3A1 COL4A2 COL5A1 COL6A3 COL9A1 COPB1 CP CPN2 CSE1L CST3 DCC DSC2 DSP ECM1 EEF2 EIF4A1 ENPP2 ERAP1 F2 FASN FBLN1 FGA FGB FGG FN1 GAPDH GOLM1 GSN GSTP1 HBA1 HBA2 HBB HBZ HNRNPA1 HNRNPA2B1 HNRNPK HNRNPU HRG HSP90AB1 HSP90B1 HSPA4 HSPA8 HSPG2 IPO7 ITIH1 ITIH2 ITIH4 KHSRP KIF5B KNG1 KPNB1 LAMA2 LAMB1 LAMC1 LDHA LGALS3BP LRRC15 LUM MAN2A1 MAP1B MARCKS MATR3 MCM2 MCM4 MEGF8 MEP1A MMP2 MSH6 MYH10 MYH9 NASP NCAN NELL2 NEO1 NES NID2 NPEPPS NPM1 NRCAM NRP2 ORM2 PARP1 PEBP1 PLG PLXDC2 POSTN PRDX6 PRKDC PRSS1 PTPRF PTPRZ1 PTX3 PZP QSOX1 RAN RBP4 ROBO1 RPL4 RPL7A RPL8 SERPINA1 SERPINA3 SERPIND1 SERPINF1 SERPINF2 SERPING1 SFPQ TF TMEM132A TNC TRIM28 TTR TUBA4A TUBB4B USP5 VASN VCAN VCP VTN VWF XPO1 XRCC5 YWHAE YWHAQ

Column: ACN3-10-1239-s010.xlsx-Proteomics_Comparison-Unnamed_1
Caption: Alzheimer's (APP, MAPK3, and ADAM9), Parkinson's (YWHAE and SNCG), and Huntington's (CRYZ) diseases (Table **S10**)  Supplementary Table S10  Click here for additional data file
Genes (272): A1BG A2M ACTA1 ACTA2 ACTB ACTC1 ACTG1 ACTG2 ADGRB2 ADGRL1 AFM AGRN AGT AHSG ALCAM ALK AMBP APLP1 APOA1 APOA2 APOA4 APOC3 APOD APOE APOH APP ART3 ASXL3 ATP6AP1 ATRN AXL AZGP1 B2M B4GAT1 BASP1 BCAN C1QB C1QC C1R C1S C2 C3 C4A C4B C7 C9 CACNA2D1 CADM3 CADM4 CALM1 CBLN3 CD14 CD163 CD59 CD99L2 CDH13 CDH2 CDH4 CFB CFD CFH CFL1 CGREF1 CHGA CHGB CHI3L1 CHL1 CLEC3B CLSTN1 CLSTN3 CLU CNDP1 CNTN1 CNTN2 COL18A1 COL1A1 COL1A2 COL6A1 CP CPE CPQ CRTAC1 CSF1 CSF1R CST3 CTSB CTSD CUTA DAG1 DKK3 DSP ECM1 ECM2 EFEMP1 ENDOD1 ENO1 ENPP2 EPHA4 F12 F2 F5 FABP5 FBLN1 FBLN5 FCGBP FGA FGB FGG FN1 FSTL1 GAP43 GC GFRA2 GM2A GOLM1 GOT1 GPR37 GPX3 H4C1 HBA1 HBB HBG1 HBG2 HP HPR HPX HRG HSPA5 ICAM2 IGF2 IGFBP2 IGFBP3 IGFBP4 IGFBP6 IGFBP7 IGFBPL1 IGL IGLL5 IGSF8 ITIH4 KIFC3 KLK6 KNG1 KPRP L1CAM LCAT LDHB LGALS3BP LRG1 LSAMP LUM LYZ MCAM MEGF8 MMP2 MRM2 NCAM1 NCAM2 NCAN NEGR1 NELL2 NEO1 NFASC NICOL1 NPC2 NPTX1 NPTXR NRCAM NRXN1 NRXN2 NRXN3 NTM NUCB1 NUP188 OAF OGN OMG OPCML ORM1 ORM2 PAM PCOLCE PCSK1N PEBP1 PEBP4 PENK PGLYRP2 PI16 PIK3IP1 PKM PLG PLTP PLXDC2 PODXL2 POTEE POTEF POTEI PRCP PROS1 PSAP PTGDS PTPRG PTPRN2 PTPRS PTPRZ1 RAD21 RBP4 RELN RGMA RNASE1 RNASE2 RNASET2 RPS27A RTN4R S100A9 SAA1 SAA2 SCG2 SCG3 SCG5 SELENBP1 SELENOP SELL SEMA7A SERPINA1 SERPINA3 SERPINA6 SERPINC1 SERPIND1 SERPINF1 SERPINF2 SERPING1 SERPINI1 SEZ6 SHISA6 SIRPA SIRPB1 SLITRK1 SOD1 SOD3 SORCS3 SPARC SPARCL1 SPATA20 SPOCK1 SPOCK2 SPP1 ST6GAL2 SULF2 TEX2 TF THY1 TIMP1 TIMP2 TMEM132A TMEM198 TPI1 TPP1 TTR UBA52 UBB UBC VCAN VGF VILL VSTM2A VTN WFIKKN2 YWHAB YWHAE YWHAG YWHAZ

Column: ACN3-10-1239-s010.xlsx-Proteomics_Comparison-Unnamed_2
Caption: Alzheimer's (APP, MAPK3, and ADAM9), Parkinson's (YWHAE and SNCG), and Huntington's (CRYZ) diseases (Table **S10**)  Supplementary Table S10  Click here for additional data file
Genes (785): A1BG ABCA2 ABHD14A ACO2 ACTA2 ACTB ACYP2 ADAM10 ADAM11 ADAM22 ADAM23 ADAM9 ADAMTS1 ADAMTS2 ADAMTS3 ADAMTS8 ADGRB1 ADGRB2 ADGRB3 ADGRL1 ADGRL3 ADIRF AEBP1 AFM AGA AGRN AGT AHSG AKAP11 ALB ALCAM ALDOA ALDOC AMBP ANG ANGPTL7 ANXA1 AP2B1 APC APCS APLP1 APLP2 APOA2 APOA4 APOD APOE APOH APP ARHGEF5 ARSA ART3 ASAH1 ASPH ATP1A2 ATP1A3 ATP5F1A ATP5F1B ATP6AP1 ATRN AXL AZGP1 B2M B3GNT2 B4GALNT1 B4GALT1 BASP1 BCAN BGN BLVRB BMP1 BPNT2 BSG BTD C16orf89 C1QB C1QC C1QTNF4 C1R C1RL C1S C2 C3 C4A C4B C5 C6 C7 C8A C8B C8G C9 CA1 CA11 CA2 CA3 CACNA2D1 CADM1 CADM2 CADM3 CADM4 CALB1 CALB2 CALM1 CALR CANT1 CARTPT CBLN1 CBLN3 CCK CCL2 CCN2 CD109 CD14 CD163 CD200 CD44 CD55 CD59 CD99L2 CDC27 CDH10 CDH11 CDH13 CDH15 CDH2 CDH20 CDH4 CDH5 CDH6 CDH7 CDH8 CELSR2 CFAP157 CFB CFD CFH CFHR1 CFHR2 CFI CFL1 CGREF1 CHAD CHGA CHGB CHI3L1 CHL1 CHRD CHRDL1 CHST10 CKM CKMT1A CLEC11A CLEC3B CLN5 CLSTN1 CLSTN2 CLSTN3 CLU CNDP1 CNPY4 CNR1 CNTFR CNTN1 CNTN2 CNTN4 CNTNAP2 CNTNAP4 COCH COL15A1 COL18A1 COL1A1 COL1A2 COL3A1 COL6A1 COL6A3 COLEC12 COMP COTL1 CP CPB2 CPE CPN1 CPN2 CPQ CPVL CRELD1 CRHBP CRISPLD1 CRP CRTAC1 CSF1 CSF1R CST3 CSTA CSTB CTBS CTSA CTSB CTSD CTSF CTSH CTSL CTSS CTSZ CUTA CXCL16 CYCS CYTL1 DAG1 DBI DCC DCD DCHS1 DCN DDAH1 DDR1 DGCR2 DIDO1 DIPK1C DIPK2B DISP3 DKK3 DLAT DNAH10 DNAH5 DNAJA1 DNAJC3 DNASE2 DNER DPP10 DPP6 DPP7 DSC2 DSC3 DSG2 DYNLL2 ECM1 ECM2 ECRG4 EDN3 EFCAB14 EFEMP1 EFNA1 EFNB2 EHBP1L1 EMILIN1 EMILIN2 ENDOD1 ENO1 ENO2 ENPP2 EPDR1 EPHA10 EPHA4 EPHA5 EPHA7 EPHB2 EPHB6 ERP44 ESAM EXTL2 F10 F12 F13B F2 F5 F9 FABP3 FABP4 FABP5 FAIM2 FAM20C FAM3C FAT2 FBLN1 FBLN5 FBLN7 FBN1 FCGBP FCGR2A FETUB FGA FGB FGD6 FGFR1 FGFR2 FGFR3 FHL1 FMOD FN1 FOLR2 FRRS1L FRZB FSIP2 FSTL1 FSTL4 FSTL5 FTL FUCA1 FUCA2 GAA GALNT10 GALNT13 GALNT15 GALNT18 GALNT2 GALNT6 GALNT7 GANAB GAP43 GAPDH GART GAS6 GC GDA GDF11 GFRA2 GGH GLDN GLG1 GLRX GLUD1 GM2A GMFB GNAS GNPTG GOLIM4 GOLM1 GOLM2 GOT1 GPC1 GPI GPLD1 GPR158 GPR37 GPR37L1 GPX3 GRIA4 GSN GSTP1 H1-4 HABP2 HBA1 HBB HBD HEG1 HELZ HEXA HGFAC HLA-A HLA-C HPX HRG HS6ST3 HSP90B1 HSPA13 HSPA1L HSPA5 HSPA8 HSPD1 HSPE1 HSPG2 HTRA1 HYOU1 ICAM2 ICAM5 ICOSLG IDS IGF2 IGFALS IGFBP2 IGFBP3 IGFBP4 IGFBP5 IGFBP6 IGFBP7 IGLON5 IGSF1 IGSF21 IGSF8 IL6ST ISLR ISLR2 ITIH1 ITIH2 ITIH3 ITIH4 ITIH5 ITM2B JAM2 JAM3 KIAA0319 KIAA1549L KIT KLK6 KLKB1 KNG1 KRT1 KRT10 KRT14 KRT2 KRT5 KRT6A KRT9 L1CAM LAIR1 LAMA2 LAMB2 LAMC1 LAMP1 LAMP2 LBP LCAT LCN1 LCP1 LDHB LFNG LGALS1 LGALS3BP LINGO1 LMAN1 LMAN2 LRCH3 LRG1 LRP1 LRP11 LRP2 LRP8 LRRC4B LRRC57 LSAMP LSR LTBP1 LTBP2 LTBP4 LUM LUZP2 LY6H LYST LYVE1 LYZ MAG MAN1A1 MAN1C1 MAN2A1 MAN2A2 MANBA MANSC1 MARCKS MASP1 MB MCAM MDH1 MDH2 MEGF10 MEGF8 METRNL MFAP4 MFSD6 MIA MIA3 MICU1 MLEC MMP2 MMRN2 MOG MROH7 MSLN MSN MST1 MT1E MT3 MTPN MXRA8 MYDGF MYH15 MYH7 MYOC NBL1 NCAM1 NCAM2 NCAN NDRG2 NECTIN1 NEDD8 NEFH NEFM NEGR1 NELL2 NENF NEO1 NFASC NICOL1 NID1 NID2 NIN NPC2 NPDC1 NPPC NPTX1 NPTX2 NPTXR NPY NRCAM NRGN NRN1 NRP1 NRP2 NRXN1 NRXN2 NRXN3 NSG1 NTM NTNG1 NTRK2 NUCB1 NUCB2 NXPH1 NXPH4 OAF OGN OLFM1 OLFML3 OMD OMG OPCML OXT P4HB PALM PAM PAPLN PARK7 PCDH1 PCDH17 PCDH7 PCDH8 PCDH9 PCDHAC2 PCDHGC3 PCDHGC5 PCMT1 PCNT PCOLCE PCP4 PCSK1 PCSK1N PCSK2 PCSK5 PDGFB PDHB PDIA3 PDIA6 PDYN PEBP1 PEBP4 PENK PFN1 PGAM1 PGK1 PGLYRP2 PGRMC1 PI16 PIANP PIK3IP1 PITHD1 PKM PLA2G15 PLD3 PLD4 PLEKHB1 PLG PLOD1 PLTP PLXDC2 PLXNB2 PNOC POMGNT1 PON1 POSTN PPBP PPIA PPIB PPIC PRAP1 PRCP PRDX1 PRDX2 PRDX6 PRELP PRG4 PRKCSH PRKDC PRNP PROC PROS1 PRRC2C PRRG1 PRRT2 PRRT3 PRSS1 PRUNE2 PSAP PTGDS PTN PTPRD PTPRF PTPRG PTPRK PTPRN PTPRN2 PTPRS PTPRT PTPRZ1 PVALB PVR QDPR QSOX1 QSOX2 RARRES2 RBP4 RCN1 RCN2 RELN RGMA RGMB RIDA RNASE1 RNASE4 RNASE6 RNASET2 ROBO1 ROR1 RTN4R RTN4RL2 S100A6 S100A7 S100A8 S100A9 SCG2 SCG3 SCG5 SCN3B SCN4B SCRG1 SDF4 SELENBP1 SELENOF SELENOM SELENOP SEMA3B SEMA3G SEMA4B SEMA6A SEMA6D SEMA7A SERPINA1 SERPINA10 SERPINA3 SERPINA4 SERPINA5 SERPINA6 SERPINA7 SERPINB6 SERPINC1 SERPIND1 SERPINE2 SERPINF1 SERPINF2 SERPING1 SERPINI1 SETX SEZ6 SEZ6L SEZ6L2 SFRP4 SGCE SH3BGRL SH3BGRL3 SH3PXD2B SHBG SHISA5 SHISA6 SIAE SIRPA SKP1 SLC25A5 SLC38A10 SLC39A10 SLC3A2 SLC8A2 SLITRK1 SLITRK4 SLPI SMOC1 SNCB SNCG SNED1 SOD1 SOD3 SORCS1 SORCS2 SORCS3 SORT1 SPARC SPARCL1 SPINK6 SPINT2 SPOCK1 SPOCK2 SPOCK3 SPON1 SPP1 SPRING1 SPTBN1 SPTBN5 SST ST6GAL2 STC2 STMN1 STOML2 STX12 SUCO SUSD5 SYT7 SZT2 TAGLN TAGLN2 TAGLN3 TBC1D2 TCN2 TF TGFBI TGFBR3 TGOLN2 THBS1 THBS2 THBS4 THSD4 THY1 TIMP1 TIMP2 TMED4 TMEFF1 TMEM132A TMEM132D TMEM59L TMSB10 TMSB4X TNFRSF21 TNR TNXB TP53BP1 TPI1 TPM1 TPP1 TTN TTR TXN UBB UBE2L3 UBQLN2 UCHL1 UQCC4 VAMP2 VASN VCAM1 VCAN VGF VIM VSIG4 VSTM2A VSTM2B VTN VWA1 VWC2 VWF WFDC1 WFDC2 WFIKKN2 WSCD1 XYLT1 YIPF3 YWHAB YWHAZ ZP2

Column: ACN3-10-1239-s010.xlsx-Proteomics_Comparison-Unnamed_3
Caption: Alzheimer's (APP, MAPK3, and ADAM9), Parkinson's (YWHAE and SNCG), and Huntington's (CRYZ) diseases (Table **S10**)  Supplementary Table S10  Click here for additional data file
Genes (401): A2M ACAT2 ACP1 ACTA1 ACTB ACTBL2 ACTN4 AEBP1 AFP AGRN AHCY AK1 AKR1A1 AKR1B1 ALB ALDOA ALDOC ANP32A ANP32B ANXA2 ANXA5 APEX1 APOA1 APOA4 APOC3 APOD APOE APP ARF4 ARHGDIA ATP5F1B ATP5MK ATP6AP1 ATP6AP2 B2M B4GALT1 B4GAT1 BASP1 BCAM BGN BSG BTBD17 BTD C1QBP C1R C1S C3 C4A C4B C7 CA2 CADM4 CALM1 CALM2 CALR CALU CAND1 CANX CAPZA1 CAPZB CAT CCT3 CCT6A CCT7 CCT8 CD14 CD59 CD5L CD81 CDH11 CDH2 CFI CFL1 CHL1 CKB CLEC11A CLIC1 CLN5 CLSTN1 CLTC CLU CNDP2 CNTN1 COL15A1 COL1A1 COL1A2 COL2A1 COL3A1 COL5A1 COL5A2 COL6A1 COL6A2 COL6A3 COTL1 CP CPQ CRABP1 CRABP2 CRB2 CRMP1 CST3 CTBS CTSB CTSD CTSL CUTA DAG1 DBI DCD DCN DDAH1 DDAH2 DDX39B DKK3 DLK1 DPP7 DPYSL2 DPYSL3 DSC3 EEF1A1 EEF1D EEF1G EEF2 EFEMP1 EIF3C EIF3E EIF3F EIF3M EIF4A1 EIF5A ENO1 ENO2 ENPP2 ERP29 EZR F11R F5 FABP5 FABP7 FAM3C FBLN1 FBLN2 FGG FKBP1A FMOD FN1 FOLR1 FRZB FSCN1 FSTL1 FUCA1 FUCA2 GALNT10 GALNT2 GALNT5 GANAB GAP43 GAPDH GDF15 GDI1 GDI2 GGH GLO1 GLOD4 GM2A GNPDA1 GNPTG GNS GOLM1 GOT1 GPC1 GPC4 GPI GSN GSTM3 GSTP1 H1-3 H1-5 H2AC14 H2AX H2AZ2 H2BC15 H2BC18 H3-3A HAPLN1 HDGF HEXA HEXB HMGA2 HMGB1 HMGB2 HNRNPA1 HNRNPA2B1 HNRNPC HNRNPH1 HNRNPK HNRNPM HPX HSP90AA1 HSP90AB1 HSP90B1 HSPA1A HSPA4 HSPA5 HSPA8 HSPA9 HSPB1 HSPD1 HSPE1 IDH1 IGF1 IGF2 IGFBP2 IGFBP4 IGFBP5 IGFBP6 IGFBP7 IGFBPL1 ILF2 ILF3 INS ISLR KPNB1 KRT1 KRT10 KRT9 LAMA1 LAMB1 LAMC1 LDHA LDHB LGALS1 LGALS3BP LGMN LMNB1 LSAMP LUM LYPD3 MAN1A1 MAN2A1 MARCKS MARCKSL1 MATN2 MDH1 MDH2 MDK MFAP2 MFAP4 MFGE8 MIF MINPP1 MMP2 MSN MT1E MYH10 MYL12A MYL6 NAGLU NID1 NID2 NPC2 NPEPPS NPM1 NUCB1 NUCB2 NUCLEOLIN NUTF2 OLFML3 OTUB1 P4HB PAFAH1B3 PAICS PARK7 PCBP1 PCOLCE PCSK1N PDIA3 PDIA4 PDIA6 PEA15 PEBP1 PFN1 PGAM1 PGD PGK1 PGM1 PGRMC1 PHGDH PKM PLOD1 PLS3 PLTP PLXDC2 POSTN PPIA PPIB PRAP1 PRCP PRDX1 PRDX2 PRDX3 PRDX5 PRDX6 PRKCSH PROM1 PROS1 PRSS1 PSAP PSAT1 PTGDS PTMA PTPA QPRT QSOX1 RACK1 RAN RARRES2 RBP1 RCN1 RIDA RNASE1 RNASET2 RPL10A RPL6 RPL7A RPS15 RPS17 RPS24 RPS27A RPS28 RPS3 RPS4Y1 RPS8 RPSA S100A11 S100B SDC4 SDF4 SERPINA1 SERPINA3 SERPINF1 SERPING1 SERPINH1 SET SH3BGRL SH3BGRL3 SHISA5 SIAE SOD1 SOD3 SPARC SPARCL1 SPINT1 SPON1 SPON2 SPP1 SSB ST13 STMN1 SUB1 SYNCRIP TBCA TF TGFBI THBS1 TIMP1 TIMP2 TKT TPI1 TPM3 TPP1 TPPP3 TPT1 TTR TUBA1A TUBB TUBB3 TUBB4B TXN TXNDC17 TXNDC5 UBA1 UBE2L3 UBE2N UCHL1 UFM1 UQCRH VCL VCP VIM VTCN1 WFDC2 WFIKKN2 XRCC5 XRCC6 YWHAB YWHAE YWHAG YWHAH YWHAQ YWHAZ

Column: ACN3-10-1239-s010.xlsx-Proteomics_Comparison-Unnamed_4
Caption: Alzheimer's (APP, MAPK3, and ADAM9), Parkinson's (YWHAE and SNCG), and Huntington's (CRYZ) diseases (Table **S10**)  Supplementary Table S10  Click here for additional data file
Genes (1031): A2M A2ML1 AAMDC AARS1 ABHD14B ABI3BP ACAA2 ACE ACE2 ACLY ACO1 ACO2 ACOT13 ACTG1 ACTN1 ACTN4 ACTR1B ACTR2 ACTR3 ACY1 ACYP1 ADAM20 ADAM9 ADGRG6 ADH5 ADPRS AEBP1 AFP AGA AGL AGR2 AGRN AHCY AHSG AK1 AK2 AK3 AKR1A1 AKR1B1 AKR1B10 AKR1C1 AKR7A2 ALAD ALCAM ALDH1A1 ALDH1A3 ALDH9A1 ALDOA ALDOB ALDOC ALOX12B AMY1A ANG ANGPTL4 ANP32A ANP32B ANPEP ANXA1 ANXA2 ANXA3 ANXA4 ANXA5 ANXA8L1 AOC1 AOC3 AP1B1 AP2S1 APEH APEX1 APLP2 APOA1 APOA4 APOB APOD APOE APOH APP APRT ARF1 ARF4 ARF6 ARG1 ARHGDIA ARHGDIB ARL3 ARPC1A ARPC1B ARPC2 ARPC3 ARPC4 ARPC5 ARPC5L ASAH1 ASS1 ATP5F1A ATP5F1B ATP5F1D ATP5ME ATP5PO ATRN AZGP1 B2M B4GALT1 BASP1 BAX BCAT1 BDH2 BGN BLMH BLVRA BLVRB BMP1 BMP3 BPGM BPNT1 BZW1 C16orf89 C1R C1S C2 C3 C4A C4B C5 C7 C8G CA1 CA13 CA2 CAB39 CACYBP CAD CALM1 CALML5 CALR CALU CAND1 CANT1 CAP1 CAPG CAPN1 CAPNS1 CAPS CAPZA1 CAPZA2 CAPZB CASP14 CAST CAT CBR1 CCN2 CCT2 CCT6A CCT8 CD109 CD248 CD44 CD55 CD59 CD63 CD9 CDC42 CDH1 CDH17 CDHR2 CDHR5 CDK9 CDSN CEACAM5 CEL CELA1 CFB CFD CFH CFI CFL1 CFL2 CHGA CHI3L1 CHIA CHMP1B CHMP4B CIB1 CKB CLCA1 CLEC11A CLEC3B CLIC1 CLIC4 CLSTN1 CLSTN3 CLTB CLTC CLU CMBL CMPK1 CNDP2 CNPY2 CNTN1 COL12A1 COL14A1 COL15A1 COL16A1 COL17A1 COL18A1 COL1A1 COL1A2 COL3A1 COL4A1 COL4A2 COL5A1 COL5A2 COL6A1 COL6A2 COL6A3 COMP COMT COPB1 COPB2 COTL1 COX6C CP CPA2 CPA4 CPB1 CPE CPPED1 CPS1 CPXM1 CPXM2 CRABP1 CRABP2 CRYAB CRYBB1 CRYGD CRYL1 CRYZ CS CSPG4 CST3 CST6 CSTA CSTB CTHRC1 CTNNA1 CTSA CTSB CTSC CTSD CTSH CTSL CTSS CTSZ CX3CL1 CXCL1 CYB5R2 CYCS CYFIP1 CYRIB CYTL1 CZIB DAG1 DBI DCD DCN DCUN1D1 DDAH1 DDAH2 DDB1 DDT DDX39B DECR1 DEFA1 DENR DHRS11 DHX9 DIABLO DLK1 DMBT1 DNASE1 DNPH1 DPP3 DPP4 DSC1 DSC2 DSC3 DSG1 DSG2 DSP DST DSTN DYNC1I2 DYNLL2 DYNLRB2 ECH1 ECHS1 ECI1 ECM1 EDF1 EDIL3 EEF1A1 EEF1B2 EEF1D EEF1G EEF2 EFEMP1 EFEMP2 EFHD2 EFNA1 EGFLAM EIF2S1 EIF4A1 EIF5A EIF6 ELOB ELOC EMILIN1 EML4 ENO1 ENO2 ENOPH1 ENPP2 EPRS1 EPS8 ERAP1 ERH ERP29 ESD ETFA ETFB EZR F10 F11R FABP1 FABP2 FABP3 FABP5 FABP6 FAH FAHD1 FAM3C FASN FAT2 FBLN1 FBLN2 FBN1 FBN2 FCGBP FDPS FGA FGB FGFBP1 FGG FGL2 FH FKBP1A FKBP2 FKBP3 FLG FLG2 FLNA FLNB FMOD FN1 FRAS1 FSCN1 FSTL1 FTH1 FTL FUT3 GAA GALM GALNT5 GANAB GAPDH GATD3 GC GCHFR GCN1 GDA GDF15 GDI2 GFUS GGCT GGH GGT1 GLG1 GLIPR2 GLO1 GLOD4 GLRX GLTP GLUD2 GLUL GM2A GMDS GMFB GNAI3 GNB1 GNG12 GNPDA1 GNS GOLM1 GOT1 GOT2 GPC1 GPC4 GPC6 GPD1 GPI GPNMB GPRC5A GPX1 GPX3 GRB2 GRN GSDMA GSN GSTA2 GSTM2 GSTM3 GSTO1 GSTP1 GUK1 GUSB GYG1 H1-0 H1-3 H1-5 H2AC11 H2BC11 H2BC12 H3-3A H4C1 HADH HADHA HAL HAPLN1 HBA1 HBB HDGF HDHD2 HDHD3 HEBP1 HEBP2 HEXB HIBCH HINT1 HK1 HK2 HLA-A HMGA1 HMGB1 HMGN1 HMGN2 HNRNPA1 HNRNPA2B1 HNRNPA3 HNRNPC HNRNPH1 HNRNPK HP HPRT1 HRNR HSP90AA1 HSP90AB1 HSP90B1 HSPA1A HSPA4 HSPA5 HSPA8 HSPA9 HSPB1 HSPE1 HSPG2 HTRA1 ICAM1 ICAM5 IDE IDH1 IDH2 IDI1 IFI30 IGF2 IGF2R IGFBP2 IGFBP3 IGFBP4 IGFBP5 IGFBP6 IGFBP7 IGK IGLL1 IGSF8 IL1RN IL36RN ILF2 IMPA1 INHBA IPO5 IPO7 IQGAP1 IST1 ITGA1 ITGAV ITGB1 ITIH2 ITIH4 ITIH5 ITLN1 IVL JCHAIN JUP KIF5B KLK6 KPLCE KPNB1 KPRP KRT1 KRT13 KRT18 KRT2 KRT28 KRT6B KRT78 KRT9 KRTAP13-2 LACTB2 LAMA2 LAMA3 LAMA4 LAMA5 LAMB1 LAMB2 LAMB3 LAMC1 LAMC2 LAMC3 LAMP1 LASP1 LCN2 LDHA LDHB LGALS1 LGALS3 LGALS3BP LGALS4 LGALS7 LHPP LMAN2 LMNA LMNB1 LMNB2 LOC102724652 LOXL2 LOXL3 LRP1 LSM6 LTA4H LTBP1 LTBP2 LTBP4 LTF LUM LXN LY6D LYPLA1 LYPLA2 LYZ MACROH2A1 MAGOHB MAN2A1 MAN2C1 MANBA MANF MAP4 MAPK3 MARCKS MARCKSL1 MAT2A MATN2 MCTS1 MDH1 MDH2 MDK MELTF MEP1A MET MFAP2 MFAP4 MFGE8 MIF MME MMP1 MMP10 MMP2 MMP7 MMP9 MOB1A MRC2 MSLN MSN MT-CO2 MT2A MTAP MTPN MUC13 MUC2 MUCL1 MVP MXRA5 MYDGF MYH14 MYH9 MYL12B MYL6 NAGK NAPA NAXE NBL1 NCCRP1 NCKAP1 NDRG1 NECTIN4 NEDD8 NEO1 NES NIBAN2 NID1 NID2 NIPSNAP3A NME1 NME2 NME3 NNMT NOM1 NOTCH3 NPC2 NPEPPS NPM1 NQO1 NQO2 NRCAM NT5C NUCLEOLIN NUDT5 NUTF2 OAT OLA1 OLFM4 OLFML3 OTUB1 P4HB PA2G4 PAFAH1B1 PAFAH1B2 PAFAH1B3 PAM PAMR1 PAPPA PARK7 PBLD PCBD1 PCBP1 PCDH1 PCMT1 PCNA PCOLCE PCSK9 PDCD10 PDCD6 PDCD6IP PDHB PDIA3 PDIA4 PDIA6 PDXK PEBP1 PEPD PFDN2 PFKL PFKP PFN1 PFN2 PGAM1 PGD PGK1 PGLS PHB2 PIGR PIP PITPNA PKM PKP1 PLA2G1B PLAT PLAU PLEC PLOD1 PLTP PLXNB2 PMM2 PNP POF1B PON1 POSTN PPA1 PPIA PPIB PPIC PPIH PPL PPP1CB PPP2CB PPP2R1A PPT1 PRDX1 PRDX2 PRDX3 PRDX4 PRDX5 PRDX6 PREP PRKCSH PRSS2 PRSS22 PRSS23 PRSS8 PSAP PSCA PSMA1 PSMA2 PSMA3 PSMA4 PSMA5 PSMA6 PSMA7 PSMB1 PSMB10 PSMB2 PSMB3 PSMB4 PSMB5 PSMB6 PSMB7 PSMB8 PSMB9 PSMC6 PSMD10 PSMD11 PSMD2 PSMD8 PSME1 PSME2 PSPH PTER PTGDS PTGES3 PTGFRN PTGR1 PTK7 PTMA PTMS PTPA PTPRF PTPRK PTPRS PTPRZ1 PUDP PXDN PYCARD PYGB PYGL QDPR QPCT QPRT QSOX1 RAB10 RAB11A RAB14 RAB1A RAB1B RAB21 RAB25 RAB35 RAB5A RAB6A RAB7A RAB8A RAC1 RACK1 RAD23B RAN RANBP1 RAP1B RARRES1 RARRES2 RBBP9 RBP1 RBP2 RBP4 RBX1 RCN1 REG3A REG4 REXO2 RGN RHOA RHOC RIDA RNASE1 RNASE4 RNH1 ROBO1 RPE RPL10A RPL11 RPL12 RPL22 RPL30 RPL35A RPL5 RPLP0 RPLP2 RPS11 RPS12 RPS13 RPS14 RPS15 RPS15A RPS16 RPS17 RPS18 RPS19 RPS2 RPS20 RPS23 RPS25 RPS27A RPS28 RPS3 RPS3A RPS4X RPS5 RPS6 RPS7 RPS9 RPSA RRAS S100A11 S100A14 S100A16 S100A2 S100A4 S100A6 S100A7 S100A8 S100A9 S100P SBDS SBSN SCGB1A1 SCGB3A2 SCP2 SCPEP1 SCRN1 SCRN2 SDC4 SDCBP SDF4 SEC22B SELENBP1 SEMA4B SERPINA1 SERPINA12 SERPINB1 SERPINB12 SERPINB13 SERPINB2 SERPINB3 SERPINB5 SERPINB6 SERPINB9 SERPINC1 SERPINE1 SERPINE2 SERPINF1 SERPINF2 SERPING1 SERPINH1 SET SFN SFTPA2 SFTPB SH3BGRL SH3BGRL3 SHROOM3 SI SKP1 SLPI SMC1A SMIM24 SNCG SND1 SNRPD2 SNX3 SOD1 SOD2 SOD3 SORCS1 SORD SORL1 SPARC SPINK1 SPINT1 SPON1 SPON2 SPRR1B SPRR2A SPRR3 SPTAN1 SPTBN1 SPTBN2 SRI SRPX SRSF2 SSBP1 ST6GALNAC1 STC1 STC2 STMN1 STOM SUB1 SUCLG2 SULT2A1 SUMO2 SVEP1 TAGLN TAGLN2 TALDO1 TBCA TBCB TCN2 TCP1 TF TFF1 TFF2 TFF3 TFG TGFBI TGM1 TGM2 TGM3 THBS1 THBS2 TIMP1 TIMP2 TIMP3 TINAGL1 TKT TLN1 TM4SF20 TMEM132A TMSB4X TNC TNXB TP53I3 TPI1 TPM1 TPM3 TPM4 TPPP3 TPT1 TRAPPC3 TSN TSPAN8 TTN TTR TUBA1B TUBB TUBB4B TWF1 TXN TXNDC12 TXNDC17 TXNDC5 TXNL1 UBA1 UBA6 UBE2D3 UBE2I UBE2K UBE2L3 UBE2M UBE2N UBE2V1 UBE2V2 UCHL1 UCHL3 UFM1 UGGT1 UGP2 ULBP2 USP5 USP9X VAPA VASN VCAM1 VCAN VCL VCP VDAC1 VEGFA VIL1 VIM VPS29 VPS35 VTN VWF WDR1 WFDC2 WNT5A XPO1 XRCC5 YKT6 YWHAB YWHAE YWHAG YWHAH YWHAQ YWHAZ

Column: ACN3-10-1239-s001.xlsx-NIM_DEGs-MGNIM-1_n
Caption: were relatively homogenous in their cellular makeup in the early stages of development (Fig. **S1**)  Supplementary Table S1  Click here for additional data file
Genes (194): ACAT2 ACTB ACTG1 ACTR6 ADH5 ANXA5 APEX1 ARGLU1 ARL6IP5 ARPC5 ATP5F1C ATP5MC3 ATP5ME ATP5MG ATP5MK ATP5PD ATP5PO ATP6V1G1 BEX3 BEX4 BST2 C11orf58 C14orf119 CACYBP CALM1 CALM2 CALR CCT5 CD63 CD9 CFL1 CHMP2B CHRNA3 CLU CNN3 COPS6 COX17 COX6A1 COX6C COX7A2 COX7B COXFA4 CRABP1 CRABP2 DBI DDX5 DHRS7 DNAJA1 DNAJC8 DPPA4 DSTN DYNLL1 DYNLRB1 EIF1 EIF2S2 EIF4A2 ELOC ERG28 EXOSC8 FDFT1 FDPS FGFBP3 FKBP3 FTH1 FTL GADD45A GGCT GLOD4 GTF3C6 H2AZ1 HINT1 HMGB1 HMGCS1 HMGN3 HNRNPA2B1 HNRNPC HNRNPM HSBP1 HSP90AA1 HSP90AB1 HSPA8 HSPD1 HSPE1 ID3 IDI1 IFI16 IFITM1 IFITM3 IK ILF2 ITM2B KRT18 LAPTM4A LARP7 MAP1LC3B MDH1 MDK MGST1 MGST3 MORF4L1 MORF4L2 MRPS21 MSMO1 MT-CO1 MT-CO2 MYL12A MYL6 NDUFA1 NDUFA13 NDUFB4 NDUFB6 NDUFB9 NDUFC2 NEDD8 NOP10 NPM1 NQO1 NUCLEOLIN NUDC OLFM3 OST4 OSTC PARK7 PAX3 PDCD10 PDHB PDIA3 PERP PFDN4 PFN1 PNN PRDX1 PRDX3 PSMA2 PSMA4 PSMA7 PSMB5 PSMB6 PTN PYURF RAN RGS10 RPL15 RPL19 RPL23A RPL34 RPL35A RPL36AL RPL7 RPN2 RPS13 RPS18 RPS26 RPS27A RPS6 SAP18 SAT1 SEC61B SELENOK SELENOP SEPTIN7 SERF2 SF3B6 SKP1 SLIRP SNRPB2 SNRPG SOD1 SRP14 SRP9 SSB SSBP1 STIP1 STMN1 SUB1 TBCA TCEAL4 TCEAL8 TCEAL9 TFAP2B TFPI TMCO1 TMEM14C TMSB4X TPM4 TXN UBB UBE2V2 UCHL1 UQCR10 VBP1 YWHAE ZCRB1 ZFAND6

Column: ACN3-10-1239-s001.xlsx-NIM_DEGs-EECMNIM-1_n
Caption: were relatively homogenous in their cellular makeup in the early stages of development (Fig. **S1**)  Supplementary Table S1  Click here for additional data file
Genes (147): ADGRL3 AK4 ALDOA ANKRD26 ARHGAP29 ARHGAP5 ARRDC3 ASPM ATAD5 ATP2B1 BAZ2B BNIP3 BOD1L1 BPTF BRCA2 BRD2 CADPS CCDC88A CDH2 CENPE CENPF CEP135 CEP290 CLIP1 CNKSR2 COL11A1 COL4A5 CUL3 DACH1 DCBLD2 DLK1 DST EDA2R EEF1A1 EFNA5 EFNB2 ELOVL2 FAT3 FBN1 FGF8 FZD2 FZD3 GAPDH GLCCI1 GLI3 GOLGA4 GPI H1-10 H3-3A H4C9 HES4 HK2 HNRNPA1L3 IGFBP2 ILDR2 IPO5 IRS4 KANSL1 KDM3A KDM5A KLF13 KMT2A LDHA LFNG LGR4 LHX2 LIX1 LRP2 MACF1 MAGI3 MAP1B MAP6 MKLN1 NAV1 NCKAP1 NEFM NELL2 NET1 NIN NR2F2 NRG1 NSD3 ODC1 OGA OTX2 P4HA1 PABPN1 PAX6 PCDH19 PCLO PCM1 PDK1 PDS5A PGK1 PHF3 PLAGL1 PNRC1 POLA1 POU3F2 PRTG PTPRF PTPRZ1 PXDN QSER1 RASSF8 RIMKLA RLF RPSA2 SEMA5A SH3D19 SIN3A SLC2A1 SLC6A8 SMCHD1 SOX11 SOX2 SOX21 SOX4 SRM SYNE2 TAB2 TAOK1 TCAF1 TET1 TMEM47 TRIM24 TRIM28 TRIM71 TTBK2 TTC3 TTYH1 TUBB2B TXNIP VEGFA WNT7B YME1L1 ZC3H6 ZHX1 ZMAT1 ZMIZ2 ZNF292 ZNF43 ZNF503 ZNF518A ZNF521 ZNF638 ZRANB1
